Source: Rummagene, which extracts columns of genes from supplementary tables. Genes are given as human symbols even where the study used another organism, and not in the table's order.

Genes (5): GAPDH, PDPN, ANGPT2, LYVE1, PECAM1
Column: FSB2-39-e71308-s003.docx-2-TaqMan_qPCR_Primers

Paper: PMC12706717
